Paper: PMC11645474
Gene lists read by software from the paper's tables and supplementary files (Rummagene). Names were converted to human gene symbols, whatever the organism studied; row order is not kept.

Column: CLC-47-e70066.nxml-Table_3-Gene
Genes (16): TP53BP1, CABP1, PPARD, MNS1, LTF, GBA1, ADGRA2, TOE1, RASGEF1B, PM20D1, HPSE2, SPRYD3, SLK, FGB, LDLR, APBB2

Column: CLC-47-e70066.nxml-Table_4-Gene
Genes (17): ADGRA2, SPRYD3, GBA1, APBB2, LTF, HPSE2, TOE1, MNS1, PPARD, LDLR, TP53BP1, FGB, RASGEF1B, CABP1, QTRT1, PM20D1, SLK

Column: CLC-47-e70066-s001.xls-Extended_table1-Unnamed_1
Genes (8): FAM161A, CIMIP6, PCSK5, KLHL8, FBLN5, CHST14, TOP2A, RALY

Column: CLC-47-e70066-s001.xls-Supplementary_T1-Unnamed_1
Genes (856): GLIS1, B4GAT1, CNPY1, ZFYVE19, FES, RELN, CCDC7, EDN3, XPC, UPK1A, RIN3, GTF2F1, TMPO, HSD17B6, ENPP6, RNASE10, ZNF17, NFKBIZ, FGB, UTF1, PIK3CB, SH2D4B, KLHL2, ACCSL, CCDC74B, EPN3, HLA-E, BMERB1, APBB2, CTRB2, CYP2C9, OR56B4, ATP13A1, PRKRA, HYAL3, EIF3F, SLC25A47, GBP5, LILRB1, PLD4, PABPC3, NTMT2, PPARD, ACSL5, SDR9C7, RNF43, KCNK15, IFT88, POLR1E, UNC50, NSF, RAD54B, TLR9, PAQR5, SAA1, BEST4, LINS1, TMEM140, SPRY2, PM20D1, GPA33, SLC6A9, DUSP11, RNASEL, LIFR, SMUG1, GPR146, TNR, LRCOL1, IFIT2, PARP1, FOXF2, KRTAP12-2, ZNF250, TCP11L2, UBAP1L, RSKR, QTRT1, ADAM7, CSNK1G2, METTL18, CCDC188, SPATA7, ACBD3, PARP14, TMPRSS15, WIF1, ERBB4, ZBTB2, NFKBIE, RASA1, MCRIP2, LRRC26, EYA1, ATN1, PIGO, PRRC1, DOCK10, UBASH3A, WNT10B, PAN2, MUC16, ENTREP3, TMEM204, CABYR, CIMIP6, CYP27A1, ZNF671, NPAS3, ZNF444, ZNF800, MLPH, MYO1H, CCR1, TRIP12, ATXN1, RRP7A, ZDHHC11, CLCC1, GPR84, TMEM25, INHBA, RNF182, GBA1, SLC29A3, RANBP3, OR51V1, SCML4, SPNS3, CSRP3, CGNL1, PTPN13, CX3CL1, CHST14, RSPH4A, CD79A, ZNF500, DMAC2, GAREM2, SEMA3F, ZNF502, SLC60A1, SCMH1, BIVM-ERCC5, DHRS3, ZNF180, SND1, DHX36, LIPJ, SP5, MPND, RNF144A, MTMR12, PRR5L, HOGA1, HK1, IGFBPL1, MYOT, GPR20, FXYD5, FAM151A, MAP10, CLK4, DIAPH3, PEF1, RASGEF1B, DDX23, PIGT, ZBBX, BCL10, SLC22A13, NLRP4, B4GALNT1, DBF4B, E2F3, VWA7, VWF, LRRC8D, ZBED3, PDRG1, MAP3K19, MRPS27, CYP2U1, ZNF2, ORM2, UNC5A, ANO8, SLFN5, CIAO3, MMP20, IFNK, TP53TG5, TMCO1, ZNF282, RAB19, BEAN1, ZNF584, WIPF1, KAT2B, PTPN14, MIGA1, FIZ1, APOBEC2, GCNT3, PSMD13, CHRND, SRFBP1, FOXJ2, TBX2, CLDN9, KIF12, TRAK2, TLN2, MKI67, OR2A12, CATSPER1, HNF4A, KBTBD6, ZNF501, PPP1R3G, PTCD3, CECR2, DCAKD, DCLK3, DEPTOR, APRT, DHDDS, TRIM77, NBEAL2, ZFR, FDFT1, DNAJB2, SYT12, PCK2, OR4Q3, PPP6R3, MNS1, KIF9, TAOK2, PDIA3, OR3A1, MAP1B, BAIAP2L2, TEX264, ZNF865, BTBD9, ULK2, PROM2, MAF1, PLAGL1, LRP1, OR1Q1, MTCL3, SAA2-SAA4, MYBL2, ZNF785, TCHH, NDUFAF6, CNOT6, ARID5A, RLIG1, ARHGAP20, NUP210, ANKRD34C, ERICH3, NKAPD1, CAPN10, RTL10, DYRK4, PODXL, DDX17, MAST1, BAZ2B, PPP1R3B, OR51F1, VMO1, MYO1B, ATP8B4, PTPN3, LTF, SP4, TOP2B, PPM1M, SLC17A1, ACOT4, OR4C16, VCAN, RTTN, KCNMA1, MBLAC2, IQGAP2, VPS8, ADAM11, CWF19L2, ZNF366, AMACR, LDLR, SLC25A45, PCDHA12, TM7SF3, FGF14, ZSWIM2, RHOF, ABLIM3, ESPN, CYP7A1, OR4D9, SAPCD2, RPLP2, TTLL6, TSC2, MRPL38, ZBTB40, TRIP13, C8B, MIOX, C2orf80, ARMC10, KRTAP10-6, OR51S1, LIPT2, EPHX3, BRSK1, GLDN, MSH6, SLK, TPMT, LAMA4, BLTP3B, NAALADL1, SPMIP2, ZNF549, MYT1L, PSEN1, MEGF6, CDH13, RAB3D, F13A1, KIF17, DIRAS1, MADD, TNIP2, RAB29, ZNF439, SLC1A7, OTOP2, FIMP1, SCRIB, PCDHA9, DNAAF8, PRDM10, VNN1, PFKFB3, RPL31, FBRS, CNGA4, SH3RF1, MTO1, DNAJC30, ZBTB45, IRAG1, ZNF609, GPRC5D, C12orf56, SNIP1, TWNK, SMIM29, USP15, STIL, SIGLEC1, PRDM12, XRCC3, KIRREL3, ZFP30, DESI1, UEVLD, LAMB4, NR1H2, BHLHE22, MTUS2, ZNF701, ZNF304, CSNK1E, NRIP1, IVL, CCDC61, OR1L3, RNF145, SLC26A4, HLA-DQA2, ERICH6, FAM117A, CA9, OR4K15, NAXD, LIPF, NHSL1, ZNF225, TBXAS1, NAALAD2, DNAJC25, WDR19, ITPKA, HSD17B13, SPOCD1, ZFP69B, ZNF879, ZC3H12D, OR10A6, ZFHX3, SULT6B1, TBCCD1, APOBEC3H, SLC6A18, AVIL, PRKG1, MEP1A, RPS20, OMA1, GOLT1A, HPSE2, SLC25A40, PRDM1, METRN, RALY, ITGA5, TRMT9B, OR5AC2, RUFY3, ACAD10, H2BC26, SPINDOC, RNF180, ATP6V1B1, APPL1, CDS2, FGFR1, ACTL7B, EIF3J, CUBN, HOXA4, ZNF276, IL17RA, TOP2A, CALD1, FCN3, SIGLEC5, TADA2A, IFIT1, PPAN-P2RY11, DGCR2, ZNF45, GREB1, ABCA8, ITGA6, ITFG1, OR3A2, QRICH1, ZNF320, FHOD3, NPNT, SPMIP4, CLEC16A, GPR52, UBXN11, C19orf38, FAM161A, SLC25A32, DEFB116, TBC1D4, BCL2L14, VASN, NUP160, ABCB8, TMEM207, LPCAT3, FBXW10, HUS1B, LTK, PDZK1IP1, CEP170B, ACTA1, BCL11B, SP3, RAPGEF3, RNH1, TFCP2L1, FAM78A, FYCO1, R3HDM4, TSLIG3B, LPXN, SLC25A37, ALG14, FOXH1, ACKR1, PLA2G4A, VNN2, ZNF365, KAT6A, ZNF638, CACNB3, RPS24, PGAP2, ADAMTS2, NEK2, ZFP62, CSH1, EMILIN3, ANKRD13C, CERS6, MRPS18B, GOT1L1, RNFT2, DMXL2, CMSS1, SUCO, WDFY4, ATP7B, GFRA2, ZBTB32, BAG3, PLAAT4, SMCO1, AMPD1, OR13C8, HAGH, DNAJB1, PGM5, PGGHG, CNTNAP2, PTS, PYCR2, KRT83, FLCN, PARD3, PPP1R16B, FCGR3B, CCDC141, AMBP, FAM177A1, MOB3C, CIART, FBLN5, CFAP157, HK3, SCPEP1, CEP250, REST, TPTEP2-CSNK1E, IQCF6, RIPK2, PCSK7, NRAP, ARHGAP9, TOE1, RNF14, CRISP1, LIG4, ZNF236, KRTAP5-2, GSG1L2, RC3H1, SAFB2, MYOZ2, TEAD4, HERC5, FOXM1, SERPINB7, KLHL8, ST7, FRMPD2, EIF4G3, HSPA6, SLC25A38, MIXL1, L3MBTL1, LONP2, ESRP2, ZNF763, OR2B2, PGM2L1, SLITRK1, STEAP4, PRDX1, SLC46A2, PES1, TSEN34, PDCD1LG2, UGT2B7, AMBN, RGMA, PCSK5, OLFML1, TAAR6, CORIN, TMC3, KCNV2, OR10C1, LZTR1, DGAT1, MAP6D1, DGAT2, ABCA5, RRBP1, GKN2, ZNF101, PRG3, ZBED6, ZNF768, CLEC1A, USP29, MMP13, OTUD1, CNTN2, ATIC, IFNLR1, RASAL3, GP5, RNF103, SLC18A1, RNF216, GSKIP, FCRL6, ATAD3B, CBX2, DYNC2I2, ATG2B, USP33, ERCC4, COA8, ABL1, TP53BP1, WDR47, CERS2, MTOR, SLC7A13, CSF3R, C1orf94, MYL1, PPP6R1, OR8I2, NTN4, PCDHGB4, OR9Q1, SC5D, FAIM2, ZBTB22, SETD6, DAND5, RPGRIP1, DYRK1A, RIN1, GABRR1, CDC25B, WASL, BBOF1, CLIP4, ADGRA2, MICALL2, WDR55, TMEM200A, CYP4A22, OR51G2, APOF, L1TD1, KIT, TMOD4, ERCC5, OSGIN1, PLEKHA7, TCHHL1, FAM135B, OVCH1, DSCAM, MFGE8, HNRNPUL1, MAVS, PDGFA, NOTCH1, MAS1L, C1orf216, GPRIN3, ASB16, GIP, FDXACB1, NDUFA9, C6orf118, MCM7, SLC22A9, CABP1, TTR, ARL6IP6, SHCBP1L, USP30, PRSS53, PUS3, RASEF, ZNF221, NSMF, H3-5, GABRG1, ZNF10, STARD9, JMJD8, CCDC85C, ECEL1, C9orf43, SORBS2, SLC27A3, FAU, OTOG, FBXO33, ZIM2, PPP4R1, ASTN2, FAM107A, TMEM63A, TRMT13, ZNF556, LBHD1, SMAD9, CHAF1A, ZNF791, ANK3, TMEM80, SHISA7, U2AF2, CEP19, PDF, EXOSC4, SLC28A2, ADCY5, NRP1, LAMP5, SLC35C1, STAR, PSTPIP1, TOPAZ1, PARVB, NSD1, DAG1, KRTAP10-4, ARMH2, C1QTNF9, SAXO6, ZSWIM9, LIG1, XYLT2, MYOM3, SMARCD3, PSEN2, SCRN3, SRD5A1, CCDC27, PTPN18, ARHGEF38, BPIFB3, C3orf70, G6PC1, SUPT5H, ESRRB, ATP13A5, OR7A5, RRM2, IL40, ASAH2, EPHA5, CARF, ZNF133, GDPD5, MEIS3, FNDC7, PLXNA1, PATL2, TMEM170A, PTPRE, CD300C, RAB11FIP1, SERPINB12, ARPIN-AP3S2, DHX9, DAPK1, STPG3, HERC6, TMCO4, EVC2, LDAF1, MACC1, SEC24C, SAXO1, ZMYM1, TMEM132A, PLPPR1, SLC18A2, CHP2, MED16, SIK2, MED13L, SUMF1, MYL2, JAML, PCSK4, BKGD, CCND1, KLC3, TEX47, GRWD1, LONRF2, FOXB1, DYSF, KIAA1549, VPS13B, LGALS8, ARRDC1, SPRYD3, CCSAP, PMCH, OR14A16, FPR1, MR1, RCSD1, RPS6KA5, TRANK1, NLRP14, NINL, TTLL11, ALOX12, CHD6, VCAM1, SPECC1, LRRC74B, STT3B, MYO5A, DAAM2, PTGS1, SP7, TLL2, IP6K3, PIAS3, VGF, NUP107, ZNF561, C10orf71, ZNF418, SULT1A2, KLK5, SULF1, GNG8, POLA2, DUSP22, ADAT3, CLSTN2, POLR1B, SAA4, PIANP

Column: CLC-47-e70066-s001.xls-Supplementary_T2-Unnamed_1
Genes (494): SERPINB12, SLC25A40, TM7SF3, SRFBP1, ERICH6, LDAF1, UNC5A, CHRND, DDX23, DAG1, HSD17B6, DCLK3, CDH13, ADGRA2, SIGLEC5, NINL, TP53BP1, ACTL7B, SPMIP2, ANO8, OR4D9, SLFN5, DUSP22, SMUG1, GSKIP, DUSP11, ASB16, LIPF, IVL, NPNT, MICALL2, SP4, GCNT3, MTO1, SND1, HSPA6, ZNF10, ACKR1, TEAD4, LONP2, CSRP3, SUPT5H, ASAH2, CCR1, TADA2A, CHST14, PLAAT4, SETD6, BHLHE22, PCSK5, IFNK, CACNB3, CCDC74B, GP5, AMBN, FIZ1, B4GAT1, F13A1, SAA2-SAA4, KRTAP12-2, ZNF791, CLEC1A, APOBEC2, DSCAM, SPRY2, OLFML1, APRT, RANBP3, FAM117A, TMEM132A, DEPTOR, H3-5, PPP6R3, HNF4A, ARMC10, CCSAP, DNAJC25, CD79A, CNGA4, FAM107A, HLA-E, IFNLR1, SP3, BTBD9, FAM161A, SLC25A37, RASAL3, FBLN5, BEST4, NSMF, H2BC26, GDPD5, RNFT2, MBLAC2, ANK3, SAXO6, KLHL8, VMO1, BKGD, CMSS1, LIG4, PTS, KRTAP5-2, PPARD, OR51V1, RALY, ZNF282, GBA1, CLDN9, ALG14, NPAS3, OR3A1, U2AF2, RRP7A, DESI1, DGAT2, C1orf216, CABP1, OR9Q1, ZNF701, APBB2, DAND5, CCND1, OTOP2, STAR, IGFBPL1, EXOSC4, RNF145, ABL1, ZIM2, MYT1L, STEAP4, PCDHA12, PTPN18, NDUFA9, DYNC2I2, LBHD1, LTF, TOP2B, RPLP2, TRAK2, NR1H2, SULF1, REST, R3HDM4, CLEC16A, FPR1, PSEN1, SLC46A2, FLCN, MNS1, MACC1, VNN2, RASGEF1B, SCML4, CBX2, ATAD3B, ZFR, PPP1R16B, MRPS18B, TMPO, ALOX12, SUCO, KIT, DGAT1, WASL, HPSE2, CARF, TOPAZ1, TRMT9B, SLC28A2, SUMF1, SLC1A7, RC3H1, UTF1, PM20D1, UEVLD, LAMP5, FBXO33, LPXN, SAPCD2, FOXJ2, ATP6V1B1, ZBBX, SLC18A2, NUP160, ZNF101, SRD5A1, DNAJB2, MRPS27, NKAPD1, L3MBTL1, LRRC26, MAP6D1, PRG3, ABCA5, DYRK1A, FES, NEK2, JMJD8, PGGHG, OR14A16, OR56B4, ZFYVE19, PGAP2, ZBTB32, SLK, VNN1, PCDHGB4, PIGO, OR7A5, CA9, PLPPR1, GTF2F1, RNF216, ZNF800, JAML, GLDN, SCPEP1, INHBA, TBX2, WDR47, PATL2, RAB3D, MOB3C, LIPT2, SLC25A38, RUFY3, ZSWIM9, ERICH3, TEX264, TMEM140, USP15, PTPRE, TBC1D4, HSD17B13, LZTR1, QRICH1, NSF, SMIM29, DCAKD, SLC25A47, SPINDOC, BPIFB3, KIF12, RNASE10, LGALS8, ZNF444, MTMR12, RRM2, CFAP157, USP30, FOXM1, ZNF304, ZNF236, SLC29A3, RNF182, NAXD, MEGF6, IL40, GPRC5D, STIL, COA8, NTN4, PDF, MR1, UBAP1L, RNF14, PRDM1, NDUFAF6, GPRIN3, CDS2, RASEF, TCHH, SH2D4B, HK3, SC5D, HYAL3, UGT2B7, RNH1, IRAG1, SEMA3F, GOLT1A, TMEM200A, TMEM25, CSH1, WNT10B, LINS1, MCRIP2, BBOF1, APPL1, ZNF671, ABLIM3, FGFR1, SLC22A13, SNIP1, ZNF768, TMOD4, QTRT1, CTRB2, PIGT, TTR, SCRN3, NAALADL1, PRDX1, VGF, METTL18, ARRDC1, FGB, GKN2, CERS6, ADAM7, ZNF501, SIK2, PIK3CB, PPP6R1, PRDM10, MAP3K19, PPP4R1, CYP7A1, MYO1H, CLSTN2, TBCCD1, GFRA2, PGM5, ABCA8, RLIG1, FOXB1, RAB19, PDRG1, WIF1, TRIP12, CSNK1E, CYP2U1, SMAD9, CEP19, IFIT1, HK1, GNG8, ZNF320, FRMPD2, PLA2G4A, LRRC74B, LDLR, HOGA1, PEF1, ZDHHC11, CLCC1, BLTP3B, VCAM1, DHX9, SCMH1, ZNF366, ITGA5, TMCO1, TMEM170A, CLK4, DHDDS, GPR146, KLK5, ZNF365, PTPN3, PAQR5, TWNK, E2F3, FAU, OSGIN1, ACOT4, SMARCD3, G6PC1, TMEM204, UPK1A, PTGS1, GPA33, CABYR, RAB29, PMCH, RNASEL, GIP, ULK2, PTPN14, MIOX, ZNF133, LONRF2, SH3RF1, KCNMA1, RNF103, DAPK1, CALD1, PIANP, RNF180, GABRG1, MCM7, FXYD5, MRPL38, ANKRD13C, ZNF549, MTCL3, TRIP13, TRIM77, FGF14, PDGFA, APOF, SLC26A4, CHD6, EPHA5, PDCD1LG2, RSKR, DIRAS1, MEP1A, TPTEP2-CSNK1E, UNC50, DYRK4, KLHL2, MYBL2, MYO1B, MMP13, OVCH1, SAFB2, OMA1, ZNF609, TSLIG3B, IFT88, UBASH3A, APOBEC3H, ARMH2, PGM2L1, CCDC27, GAREM2, B4GALNT1, PSMD13, ZNF45, TEX47, CIMIP6, ADAT3, BRSK1, C6orf118, HOXA4, ZNF2, SPNS3, RPS6KA5, ZNF561, RIN3, TCP11L2, XRCC3, EIF4G3, SYT12, FOXH1, ZBED6, SPRYD3, ARL6IP6, BCL11B, ZFP62, BAIAP2L2, TTLL6, OR8I2, ZNF17, PRDM12, ZNF584, ZBTB2, ZMYM1, KAT6A, SP5, BCL10, ITFG1, NUP107, BMERB1, GPR52, ZNF502, C12orf56, LRCOL1, DMAC2, SULT6B1, FAM78A, SLC6A9, TNIP2, ZNF250, LRRC8D, ZBTB45, GSG1L2, OR1Q1, TOE1, TOP2A, SLC35C1, FCGR3B, MAF1, SAA4, ZFP30, KRT83, TMEM63A, HAGH, PIAS3, MAST1, RCSD1

Column: CLC-47-e70066-s001.xls-Supplementary_T3-Unnamed_1
Genes (213): MTMR12, TBC1D4, ADGRA2, GSKIP, ASB16, HSPA6, SAFB2, PTPRE, ULK2, UTF1, EIF4G3, QRICH1, HLA-E, ABCA8, ACTL7B, APOF, FOXM1, SLC46A2, FGFR1, CACNB3, F13A1, RALY, MTO1, PATL2, LRRC26, ABCA5, STEAP4, ZNF366, PM20D1, TBX2, SNIP1, SUMF1, PRDX1, TADA2A, KIT, SLK, ITGA5, CTRB2, BCL10, TOE1, TTR, LZTR1, TTLL6, HSD17B13, DUSP22, SPRYD3, GKN2, LIG4, GIP, FCGR3B, SP3, IRAG1, KLHL8, QTRT1, TMEM170A, GPA33, HOGA1, ARRDC1, PTS, TMEM132A, CABP1, TP53BP1, SCPEP1, RASAL3, IFNLR1, SLC35C1, VNN2, DAG1, RNASEL, IFT88, DNAJB2, MMP13, LRRC8D, CBX2, MNS1, RUFY3, SMUG1, HNF4A, RNH1, NAXD, APPL1, USP15, VNN1, ZNF101, TMCO1, REST, CA9, PDGFA, IVL, SUCO, ABL1, PRDM1, STAR, SLC26A4, MYT1L, SPRY2, SMARCD3, MEP1A, CHD6, FPR1, ATP6V1B1, USP30, RASGEF1B, RPS6KA5, SMAD9, PIANP, FLCN, CCR1, INHBA, GBA1, MAF1, DHDDS, ASAH2, APBB2, SEMA3F, OR8I2, SETD6, SCMH1, NUP160, CDH13, GFRA2, SC5D, MYO1H, CCND1, LDLR, CLCC1, TOP2A, OMA1, SRFBP1, FGB, G6PC1, DAPK1, FOXH1, SPMIP2, PMCH, GPR146, KAT6A, PRDM10, DGAT1, NR1H2, JMJD8, ACKR1, HYAL3, PCSK5, PLA2G4A, FOXB1, WASL, VGF, PDCD1LG2, SLC18A2, CIMIP6, KLK5, VCAM1, MIOX, CEP19, CARF, ZDHHC11, SLC25A37, ATAD3B, CSRP3, CHST14, FBLN5, CLEC16A, DAND5, RNF216, FES, BTBD9, SP4, NSMF, DYRK1A, ZBED6, RAB19, SLC6A9, GP5, PGAP2, CYP7A1, RC3H1, DGAT2, PIK3CB, NPAS3, TMEM25, SH2D4B, TMPO, TWNK, PTGS1, RIN3, FAM161A, ALOX12, MAP3K19, DEPTOR, PRDM12, APRT, B4GALNT1, UEVLD, PTPN14, KCNMA1, CERS6, HK1, MRPL38, BCL11B, APOBEC2, E2F3, SIK2, TOPAZ1, IFIT1, LTF, PPARD, RNF180, WDR47, TRIP13, PSEN1, NTN4, HPSE2

Column: CLC-47-e70066-s001.xls-Supplementary_T4-Unnamed_1
Genes (177): OMA1, KLHL8, ZNF101, FOXB1, ATP6V1B1, TRIP13, RASAL3, CBX2, CSRP3, RNF216, E2F3, CTRB2, CHD6, NPAS3, APOF, USP30, TADA2A, VGF, SAFB2, RNASEL, JMJD8, MYT1L, CERS6, PDGFA, RALY, TOE1, FPR1, SETD6, B4GALNT1, MAP3K19, KIT, VNN2, CCR1, APPL1, PDCD1LG2, HYAL3, F13A1, RNF180, STEAP4, CDH13, CIMIP6, FES, HPSE2, GPR146, TBC1D4, DEPTOR, SLK, IRAG1, SPRYD3, PLA2G4A, CEP19, INHBA, PRDX1, SUMF1, TMEM170A, GPA33, PATL2, TMEM25, MTO1, ATAD3B, TTR, NR1H2, EIF4G3, PM20D1, ALOX12, HK1, TMCO1, PIK3CB, LRRC8D, TBX2, PRDM10, ARRDC1, PRDM1, PGAP2, LTF, LDLR, PTPRE, SLC26A4, RUFY3, MTMR12, BTBD9, APOBEC2, MMP13, PIANP, NUP160, DUSP22, PTS, PPARD, PRDM12, SP4, GKN2, SLC46A2, TMEM132A, FCGR3B, RASGEF1B, DGAT2, ACKR1, LRRC26, SMUG1, SCPEP1, ACTL7B, CABP1, ZDHHC11, DAND5, APBB2, SNIP1, CHST14, ABCA8, VNN1, DAPK1, MAF1, PTPN14, FOXH1, DHDDS, CCND1, ASAH2, TOP2A, ABL1, SMARCD3, RAB19, IFNLR1, CA9, FGFR1, QTRT1, ZNF366, ADGRA2, USP15, ITGA5, ASB16, IFIT1, GFRA2, TP53BP1, HSPA6, CLEC16A, DGAT1, SLC6A9, PSEN1, QRICH1, DNAJB2, SIK2, SLC18A2, NAXD, IVL, HOGA1, FBLN5, VCAM1, KCNMA1, TTLL6, PMCH, STAR, SPRY2, HLA-E, UTF1, ABCA5, PTGS1, FGB, GBA1, SEMA3F, TWNK, MNS1, FAM161A, SPMIP2, OR8I2, KLK5, TOPAZ1, MRPL38, ZBED6, GP5, RIN3, RPS6KA5, G6PC1, PCSK5, SLC35C1, HNF4A, SCMH1, IFT88, NTN4

Column: CLC-47-e70066-s001.xls-Supplementary_T6-Unnamed_1
Genes (28): NAXD, CHD6, QTRT1, SLC35C1, SP4, IRAG1, PPARD, HLA-E, CIMIP6, HSPA6, MAP3K19, ZNF366, OR8I2, GPR146, KLHL8, CABP1, E2F3, VNN2, TMEM25, LDLR, HNF4A, ABCA5, PRDM1, DHDDS, ABCA8, PCSK5, ZNF101, NUP160

Column: CLC-47-e70066-s001.xls-Supplementary_T10-Unnamed_1
Genes (23): PM20D1, HPSE2, GBA1, MNS1, OR8I2, RASGEF1B, SPRYD3, PPARD, FGB, IFNLR1, ADGRA2, LDLR, TOE1, LTF, PTS, FAM161A, TMCO1, RUFY3, SLK, ABL1, APBB2, TP53BP1, SLC35C1

Column: CLC-47-e70066-s001.xls-Supplementary_T11-Unnamed_1
Genes (14): SAFB2, CIMIP6, RAB19, NPAS3, GPR146, FGB, SIK2, ARRDC1, SETD6, CHST14, SPMIP2, FAM161A, KIT, ATP6V1B1

Column: CLC-47-e70066-s001.xls-Supplementary_T12-Unnamed_1
Genes (5): FGB, SIK2, SPMIP2, NPAS3, SETD6

Column: CLC-47-e70066-s001.xls-Supplementary_T13-Unnamed_1
Genes (16): TMCO1, TTLL6, FCGR3B, APPL1, SIK2, USP15, PIK3CB, DGAT1, SAFB2, TMEM132A, CHD6, PATL2, APOF, FBLN5, FAM161A, PCSK5

Column: CLC-47-e70066-s001.xls-Supplementary_T14-Unnamed_1
Genes (14): ZNF101, SPRYD3, APBB2, PTGS1, SLC46A2, PRDM10, ASAH2, DAND5, KLHL8, PIANP, ARRDC1, SLC26A4, FPR1, RASGEF1B

Column: CLC-47-e70066-s001.xls-Supplementary_T15-Unnamed_1
Genes (33): SLK, SCPEP1, HYAL3, TOP2A, TMEM25, MYT1L, NPAS3, FAM161A, B4GALNT1, CA9, DAPK1, FGB, KLHL8, SETD6, ACKR1, PCSK5, FBLN5, UTF1, RAB19, QRICH1, SPMIP2, MAP3K19, CHST14, ALOX12, SNIP1, RALY, FOXB1, PRDM1, TADA2A, LRRC8D, MTMR12, CIMIP6, MAF1
